Paper: PMC10019027
Gene lists read by software from the paper's tables and supplementary files (Rummagene). Names were converted to human gene symbols, whatever the organism studied; row order is not kept.

Column: esac043_suppl_supplementary_material.docx-0-Gene
Caption: karyotyped using CytoVision software (Leica Biosystems Richmond, Inc., Richmond, IL) followed by manual review (**Supplementary Fig. 1**)  Click here for additional data file
Genes (17): AMELX DDX3X EIF1AX KDM5C NLGN4X PCDH11X PRKX RPS4X SOX3 TBL1X TGIF2LX TMSB4X TSPYL2 TXLNG USP9X VCX ZFX

Column: esac043_suppl_supplementary_material.docx-2-Gene
Caption: karyotyped using CytoVision software (Leica Biosystems Richmond, Inc., Richmond, IL) followed by manual review (**Supplementary Fig. 1**)  Click here for additional data file
Genes (18): AMELY BPY2 DAZ1 DDX3Y EIF1AY KDM5D NLGN4Y PRY RBMY1A1 RPS4Y1 SRY TBL1Y TGIF2LY TMSB4Y USP9Y UTY VCY ZFY
